Paper: PMC12819441 (part 8 of 9)
Gene lists read by software from the paper's tables and supplementary files (Rummagene). Names were converted to human gene symbols, whatever the organism studied; row order is not kept.

Column: 10238_2025_1985_MOESM1_ESM.xlsx-Table_S40-Table_S40_Genetic_loci_of_LFPR_in_brain_putamen_obtained_by_FUSION_test
Genes (1998): A1BG, AACS, ABCB9, ABCC1, ABCC5, ABHD10, ABHD4, ABITRAM, ABO, ABR, ABT1, ACAD11, ACADVL, ACD, ACOT2, ACOT4, ACP2, ACSL5, ACSS1, ACTN3, ACTN4, ACTR1B, ACTR5, ACVR2A, ACYP2, ADAM11, ADAM12, ADAM15, ADAM9, ADAMTS17, ADAMTS3, ADCK1, ADCY3, ADD1, ADGRB1, ADGRG1, ADORA2A, ADORA2B, ADPGK, ADSL, AFAP1, AFF3, AFF4, AGAP3, AGER, AGPS, AGTPBP1, AIP, AK5, AKR1A1, AKR1C1, AKR1C2, AKT1, AKTIP, ALCAM, ALDH16A1, ALDH9A1, ALG8, ALKBH1, ALKBH3, ALKBH4, ALMS1, ALOX15, ALOX15B, AMOTL1, AMPD3, ANAPC1, ANAPC4, ANG, ANGEL2, ANKK1, ANKLE2, ANKRD12, ANKRD13A, ANKRD24, ANKRD34A, ANKRD34B, ANKRD44, ANKRD54, ANKS1A, ANKS6, ANO10, ANO5, ANP32B, ANTXRL, ANXA11, ANXA4, ANXA6, AP1B1, AP1S3, AP3B1, AP3M2, AP4S1, APEH, APH1B, API5, APIP, APOA2, APOLD1, AQP11, ARAP2, ARCN1, ARFGAP3, ARFGEF2, ARFRP1, ARG1, ARHGAP12, ARHGAP15, ARHGAP26, ARHGEF18, ARHGEF39, ARL16, ARL17A, ARL4D, ARL6IP4, ARL9, ARMH2, ARMH3, ARPC1B, ARPC2, ARPC3, ARRB2, ARRDC1, ARRDC5, ARV1, AS3MT, ASAH1, ASB16, ASB8, ASCC2, ASF1A, ASPH, ASPHD2, ATAD2B, ATAD3A, ATF1, ATF6B, ATG13, ATP13A4, ATP1B1, ATP1B3, ATP2A1, ATP5F1D, ATP5IF1, ATP5MC1, ATP6V0A2, ATP6V0B, ATP6V1E1, ATP6V1E2, ATP6V1G2, ATP8B2, ATP8B3, ATPAF2, ATRIP, ATXN2L, AUH, B3GALT6, B3GAT1, B3GNT7, B3GNT9, B4GALT5, BAG4, BAG5, BAG6, BAIAP3, BAK1, BATF3, BBOF1, BBS1, BBX, BCAR1, BCAS2, BCAS4, BCKDK, BCL2L13, BCL7A, BEAN1, BECN1, BEGAIN, BEND7, BEST1, BET1L, BFSP1, BICDL2, BICRA, BICRAL, BIRC2, BIRC3, BLK, BLM, BLMH, BLTP3A, BMAL1, BMPR2, BOLA2, BORCS7, BRK1, BROX, BTBD10, BTBD3, BTN2A2, BTN3A1, BTN3A2, C17orf107, C18orf54, C19orf47, C1QBP, C1QL3, C1QTNF4, C1orf50, C1orf74, C2CD2L, C2CD5, C3orf38, C4A, C5orf34, C6orf62, C7orf25, C8orf76, CAB39L, CABLES1, CACNA1H, CALCRL, CALHM2, CALML6, CALR, CAMKK2, CAMKMT, CAMLG, CAMTA2, CAND2, CAPN1, CAPN8, CAPS2, CARMIL3, CASP7, CATSPER2, CBFA2T3, CBLN3, CBX1, CCDC126, CCDC127, CCDC154, CCDC167, CCDC17, CCDC183, CCDC200, CCDC24, CCDC30, CCDC57, CCDC61, CCDC69, CCDC77, CCDC88B, CCDC92, CCHCR1, CCL3L3, CCL5, CCM2, CCNT2, CCS, CCT8, CCZ1B, CD14, CD164, CD1B, CD1E, CD247, CD44, CD8A, CDC14A, CDC25B, CDC26, CDC40, CDC42, CDC42EP3, CDC42SE2, CDC50A, CDCA4, CDCP1, CDIN1, CDIPT, CDK11B, CDK2AP1, CDKAL1, CDPF1, CDS2, CDYL2, CELA1, CELSR1, CENPC, CENPO, CENPQ, CENPW, CENPX, CEP170, CEP192, CEP295NL, CEP57, CEP78, CEP97, CFAP251, CFL1, CFL2, CGREF1, CHD3, CHD7, CHD8, CHFR, CHMP1A, CHMP3, CHP1, CHRNB1, CHRNB2, CHRNE, CHST1, CHST10, CHST2, CHST8, CIB1, CIMAP1B, CIRSR, CLCN7, CLDN5, CLEC18A, CLEC18C, CLHC1, CLIC3, CLIC4, CLINT1, CLIP2, CLIP3, CLN3, CLOCK, CLP1, CMSS1, CMTM3, CMTR2, CNOT3, CNOT9, CNP, CNTLN, COG4, COL10A1, COL8A1, COL9A2, COLEC12, COLGALT1, COLGALT2, COLQ, COMMD7, COMTD1, COQ4, COQ8A, CORIN, CORO6, COX11, COX7A2L, CPEB2, CPSF1, CPSF2, CPSF4, CRB2, CREB1, CREB3, CRIM1, CRIPT, CRYGS, CRYL1, CRYZ, CSDC2, CSE1L, CSF3R, CSK, CSNK1D, CSNK1G2, CST7, CTDNEP1, CTH, CTSH, CTSS, CTSW, CTSZ, CTU2, CUEDC1, CUL2, CUL7, CUL9, CUTA, CXCL8, CXXC5, CYBC1, CYP27A1, CYP3A5, CYP4F12, CYREN, CYTL1, DAAM1, DAG1, DAGLB, DARS1, DAXX, DBF4B, DBN1, DCAF13, DCAF16, DCAF4, DCAKD, DCPH1, DCPS, DCTN5, DCXR, DDAH2, DDI2, DDIAS, DDO, DDR1, DDRGK1, DDX19B, DDX55, DEDD2, DEGS2, DENND1A, DENND1B, DEPDC7, DESI1, DGKQ, DGKZ, DHDDS, DHFR, DHRS11, DHRS4L2, DHTKD1, DHX32, DHX34, DHX35, DHX36, DIDO1, DIO1, DIP2B, DIP2C, DIPK2A, DIRAS1, DIS3L, DLC1, DNA2, DNAH10, DNAI2, DNAJB6, DNAJC27, DNAJC4, DNAJC8, DNASE1, DNASE2, DOK6, DPAGT1, DPEP3, DPH3, DPH7, DPP3, DPPA4, DPYSL4, DRAXIN, DRC10, DRC12, DRG2, DST, DTX4, DUSP14, DUSP23, DVL3, DXO, DYM, DYNC1LI2, DYNC2LI1, DYNLL2, DYNLT2B, DZIP3, EAF1, EBPL, ECHDC1, ECI2, ECM1, EDEM3, EEA1, EEF1AKMT2, EEF1G, EEIG1, EFCAB12, EFCAB13, EGFL8, EGLN2, EHBP1L1, EHMT1, EIF3C, EIF4G3, EIF4H, EIF5A, EIF6, ELMO3, ELOA, ELOVL5, ELP2, ELP3, ELP5, EMID1, EMILIN1, EML3, ENDOV, ENTPD5, EPAS1, EPB41L5, EPM2A, EPS15L1, EPS8L1, EPS8L2, ERAL1, ERAP1, ERAP2, ERCC6L2, ERI1, ERN1, ERO1A, ERV3-1, ESPNL, ESYT2, ETFA, ETFDH, ETHE1, EVA1B, EVA1C, EVI5, EXD3, EXOC4, EXOSC6, EXOSC8, EXT1, EYA3, F11R, FAAH, FAAP24, FABP2, FADD, FADS1, FADS3, FAM114A2, FAM151B, FAM167A, FAM177B, FAM216A, FAM220A, FAM228A, FAM234B, FAM43A, FAM76B, FAM89B, FANCD2, FARP1, FARS2, FARSA, FARSB, FBL, FBN1, FBXL2, FBXO10, FBXO2, FBXO28, FBXO31, FBXO34, FBXO40, FBXO41, FBXO42, FBXO44, FCGR2B, FCHSD1, FCRL1, FCRL2, FERMT2, FEZ2, FFAR2, FFAR4, FGD4, FGFBP2, FGFR1, FGL2, FHIP1A, FHIP2B, FIBP, FIGNL1, FILIP1L, FIRRM, FKBP15, FKBP9, FKBPL, FKRP, FMO5, FMOD, FNBP1L, FNBP4, FNIP1, FNIP2, FNTA, FNTB, FOXN2, FRAT1, FSD1, FUCA1, FUZ, FXR2, FXYD3, FXYD7, G6PC3, GAB2, GABBR1, GAK, GALC, GALK1, GALNT10, GALNT4, GANAB, GATAD2A, GATC, GATD3, GBA2, GCDH, GCNT1, GDF15, GDPD3, GDPGP1, GEMIN4, GEMIN7, GET1, GFPT1, GGA1, GGA3, GGH, GGNBP2, GGT7, GGTA1, GIGYF1, GIPC3, GIT1, GIT2, GK5, GLB1L, GLI4, GLIPR1, GLO1, GLRX, GLRX2, GLYR1, GMCL1, GMEB2, GMPPB, GNA12, GNAI2, GNB5, GNGT2, GNPDA2, GOLGA3, GOLGA8B, GOLPH3L, GORAB, GOSR1, GOSR2, GOT2, GPD2, GPN2, GPN3, GPR19, GPR25, GPR65, GPR83, GPS2, GPX4, GRAMD1A, GRIK4, GRK4, GRPEL1, GSAP, GSDMD, GSDME, GSG1L, GSTM4, GSTP1, GTF2H1, GTF2H4, GTF2I, GTF2IRD2, GUF1, GYG1, GYPB, GYPE, H1-0, H1-6, H1-7, H2AZ2, H2BC11, H2BC12, H2BC5, H2BC9, H3C6, H4C8, H4C9, HAAO, HABP4, HAGHL, HARS1, HAUS8, HCLS1, HDGFL3, HDHD2, HDHD3, HEBP1, HEG1, HELLS, HEMK1, HERC1, HHLA2, HIGD2A, HINFP, HIP1, HLA-A, HLA-B, HLA-DPA1, HLA-DQA1, HLA-DQA2, HLA-DQB1, HLA-DQB2, HLA-DRB1, HLA-DRB5, HLA-F, HLTF, HMBS, HMGCL, HMGN1, HMGN3, HMGN4, HNRNPA1, HNRNPF, HOOK1, HOOK2, HORMAD1, HOXA10, HOXA3, HOXA5, HOXA9, HOXB2, HOXB3, HOXB4, HP, HPCAL1, HPD, HPN, HPR, HPSE, HRH4, HSBP1L1, HSD17B1, HSD17B12, HSD17B4, HSD3B7, HSF2, HSP90B1, HSPA12B, HSPA4, HTT, HVCN1, HYAL3, ICAM1, ICOS, IDUA, IER3IP1, IFI27L1, IFITM1, IFITM2, IFNAR2, IFT122, IFT140, IFT27, IFT38, IFT46, IGSF6, IGSF8, IGSF9B, IK, IKZF1, IL11RA, IL12RB1, IL15, IL17RB, IL18RAP, IL20RB, IL27, ILRUN, IMP4, IMPA2, IMPG2, INAFM2, INCA1, INHBB, INO80C, INO80E, INPP4B, INPP5B, INTS10, INTS15, INTS5, INTS7, INTS8, INVS, IPO13, IPO8, IQCB1, IQCN, IRF2BPL, IRF6, ISCA1, ISCA2, ISCU, ISL2, ITGA6, ITGAD, ITGAV, ITGAX, ITGB1BP1, ITGB5, ITIH3, ITIH4, ITPKA, ITPR2, ITPR3, IVNS1ABP, IWS1, JADE1, JARID2, JHY, JMJD6, JMJD8, JMY, KANK1, KANSL1, KAT8, KBTBD11, KBTBD2, KCNB1, KCNG2, KCNJ15, KCNK6, KCNMB4, KCTD10, KDM4B, KDM5A, KHK, KIAA0408, KIAA1191, KIF19, KIF1C, KIF27, KIR3DL1, KL, KLC2, KLHL20, KLHL24, KLHL5, KMT5A, KNOP1, KPNA1, KRABD3, KRR1, KRT10, KTN1, KYAT3, L1TD1, L3MBTL2, LACTB2, LAMC1, LAMC3, LANCL1, LAX1, LBHD1, LCA5L, LCAT, LCNL1, LCP2, LDAF1, LGALS8, LGI2, LGSN, LIAT1, LILRB2, LIMA1, LIMD1, LIMD2, LIME1, LIMK1, LIN52, LIPC, LIPE, LIX1L, LMCD1, LMF2, LMTK1, LNP1, LNPEP, LNX2, LOXL2, LPP, LRATD2, LRFN2, LRP6, LRRC1, LRRC23, LRRC27, LRRC28, LRRC37A2, LRRC43, LRRC46, LRRC69, LRRC8B, LRRC8C, LRRFIP2, LRWD1, LSG1, LSM12, LSM14A, LSMEM1, LSP1, LSR, LST1, LTA, LTBP2, LTBP3, LUZP1, LY6G5B, LY75, LY86, LYNX1, LYPLA2, LYPLAL1, LYSMD1, LYZ, LZTFL1, MAB21L3, MAFF, MAG, MAML3, MAN2B1, MAN2C1, MANBA, MANEA, MAP2K5, MAP3K20, MAP3K3, MAP3K7CL, MAP4, MAPK3, MAPKAP1, MAPRE1, MAST2, MAST3, MAU2, MAX, MBD4, MC1R, MCC, MCCC1, MCM3AP, MCM6, MDFIC, MDGA1, MDM4, MEAF6, MECR, MED16, MED19, MED21, MED23, MED24, MED27, MEGF6, MEI1, MEIKIN, MELTF, MEN1, MERTK, MESD, METTL8, METTL9, MFGE8, MFN1, MFSD12, MGAT4B, MGAT5, MGMT, MIA2, MIB2, MICAL3, MICALL2, MIER1, MINDY3, MISP3, MKNK1, MKRN2, MLH1, MLLT10, MLST8, MLX, MMAB, MMEL1, MMP24OS, MMP25, MN1, MNT, MOB3C, MOG, MON1A, MON2, MORN3, MPHOSPH6, MPHOSPH9, MPI, MPND, MPPE1, MPV17L2, MRE11, MROH7, MRPL12, MRPL23, MRPL36, MRPL38, MRPL43, MRPL44, MRPS21, MRPS7, MRPS9, MRTFA, MRTO4, MS4A6A, MSANTD3, MSH3, MSH5, MSL2, MST1, MST1R, MTAP, MTERF4, MTFR1, MTHFR, MTIF2, MTIF3, MTMR3, MTMR7, MTOR, MUC20, MUS81, MUSTN1, MUTYH, MVK, MVP, MXD3, MYBPC3, MYH7B, MYL5, MYL6, MYO19, MYO1G, MYO9A, MYO9B, MYOF, MYPOP, MYSM1, NAA60, NAALAD2, NABP2, NADSYN1, NAPG, NARS2, NATD1, NAV1, NAXE, NBAS, NBPF1, NBR1, NCAPG2, NCF1, NCLN, NCOA1, NCOR1, NDFIP1, NDN, NDUFA2, NDUFA6, NDUFAF1, NDUFB1, NDUFS2, NDUFV3, NEBL, NECAB2, NECAP2, NELFE, NENF, NFAT5, NFE2L1, NFIL3, NFX1, NFXL1, NHERF4, NIPA2, NKX3-1, NLRP1, NLRP6, NMB, NME4, NMRK1, NOAZFP, NOL9, NOTCH2NLA, NPC1, NPC2, NPEPPS, NPHP3, NPIPA1, NPIPA2, NPIPB2, NPIPB6, NPIPB7, NPLOC4, NPPA, NR1H3, NR6A1, NRDC, NRDE2, NRN1, NRROS, NSF, NSG2, NT5C2, NT5C3B, NT5DC1, NTAN1, NUCLEOLIN, NUDCD3, NUDT12, NUDT17, NUDT18, NUFIP2, NUMA1, NUP107, NUP210, NUP214, NUP88, NVL, NXNL2, NXPE3, OARD1, OAS3, OBI1, OCM, OGDH, OGFOD1, OGFOD2, OLA1, OLIG1, OMA1, OPN3, ORAI1, ORC3, OS9, OSBPL7, OSER1, OSTF1, OTUD3, OTULIN, OTX1, OXER1, OXLD1, OXNAD1, P2RX4, P2RY12, P2RY14, PABPC1L, PABPC4, PACS1, PACSIN2, PADI6, PAOX, PAPLN, PAPSS2, PAQR8, PARD6A, PARL, PARP1, PARP6, PASK, PBX2, PCED1A, PCGF3, PCGF5, PCID2, PCMTD1, PCNX1, PCYOX1L, PDCD11, PDE6B, PDE6D, PDE6G, PDE8B, PDF, PDIA3, PDIA6, PDK1, PDPR, PDSS1, PDXDC1, PDZK1IP1, PEAK1, PEG10, PELI3, PELO, PEX12, PEX14, PEX2, PFN2, PGAP6, PGM2L1, PHETA2, PHF11, PHF13, PHIP, PHLDA2, PHOSPHO2, PIAS1, PIAS2, PICALM, PICK1, PID1, PIEZO1, PIGL, PIGN, PIGP, PIK3C3, PIK3R3, PIP4K2A, PIP4K2C, PIP5K1C, PIP5KL1, PITHD1, PITPNC1, PJA2, PKIG, PLA2G15, PLA2G6, PLA2G7, PLAAT3, PLB1, PLCB1, PLCB3, PLD1, PLD2, PLEKHA6, PLEKHH2, PLGRKT, PLIN3, PLK1, PLPBP, PLPP6, PLXNA1, PMAIP1, PML, PMM1, PMS2, PNKD, PNKP, PNMA8A, PNMA8B, PNPO, POC1B, POC5, POFUT3, POFUT4, POLDIP2, POLH, POLI, POLR1B, POLR1D, POLR1E, POLR1F, POLR1H, POLR3G, POLRMT, POM121C, POMGNT1, POU6F1, PPIE, PPIF, PPM1F, PPP1CB, PPP1R14A, PPP1R21, PPP1R26, PPP1R37, PPP2R2D, PPP2R5C, PPP2R5D, PPP2R5E, PRDM4, PRDX2, PRDX5, PRELID1, PREP, PREPL, PRKCE, PRKCZ, PRKD2, PRMT1, PRMT6, PROCA1, PRPF4, PRPF6, PRRC1, PRRC2A, PRSS16, PRSS22, PRSS53, PRUNE2, PRXL2B, PSAP, PSEN1, PSEN2, PSMA2, PSMB1, PSMC6, PSMD13, PSMD5, PSMD9, PSME3IP1, PSTPIP1, PTCH1, PTDSS1, PTGDR, PTGDS, PTGFR, PTK2B, PTOV1, PTPN1, PTPN12, PTPRN, PTRHD1, PWP2, PYGB, QKI, QNG1, QSER1, R3HCC1L, RAB11FIP4, RAB15, RAB19, RAB1B, RAB23, RAB2A, RAB2B, RAB37, RAB38, RAB4A, RAB6A, RABEP1, RABGAP1L, RAC1, RACK1, RAD18, RAD51C, RAD52, RAD9B, RALGPS1, RAMAC, RAMP1, RANGAP1, RAP2A, RAPGEF2, RAPGEF6, RASAL1, RASGEF1B, RASSF1, RAVER1, RBAK, RBL1, RBL2, RBM23, RBM26, RBM28, RBM6, RCBTB1, RCC1L, RCHY1, RCN1, RCOR1, RCVRN, RDH13, REELD1, REEP3, REEP5, RERE, REV1, RFT1, RFWD3, RFXANK, RGP1, RGPD8, RGS12, RGS18, RGS3, RHBDL1, RHCE, RHOF, RHOT1, RIC8A, RILPL1, RILPL2, RIN3, RIPOR2, RITA1, RMC1, RMDN1, RMDN2, RNASE4, RNASEH2A, RNF157, RNF175, RNF182, RNF19B, RNF2, RNF24, RNPS1, ROCK1, ROCK2, ROGDI, ROM1, RPAP1, RPE, RPF1, RPH3A, RPL13, RPL22L1, RPL27A, RPL7, RPP25L, RPRD2, RPS16, RPS18, RPS26, RPS27L, RPS6KC1, RPS6KL1, RRAS2, RRN3, RRP15, RSF1, RSPH3, RSRC1, RSRC2, RTCA, RTEL1, RTF1, RTL10, RTN1, RTN3, RTN4, RUFY4, RWDD2B, RYK, S100P, SACK1D, SACK1G, SAE1, SAMD3, SAMD9L, SAMM50, SAR1B, SARM1, SAT2, SAXO6, SAYSD1, SBF2, SCAMP1, SCAMP2, SCAPER, SCARB1, SCD5, SCFD1, SCIMP, SCN1B, SCN5A, SDC3, SDCCAG8, SDF4, SDHA, SDHAF4, SDK1, SDK2, SDSL, SEC11A, SECISBP2, SELENOI, SELENOM, SELENOO, SEMA4A, SEMA4D, SEMA6C, SENP5, SENP6, SENP7, SEPTIN12, SEPTIN4, SEPTIN9, SERGEF, SERINC5, SERPINA1, SERPINC1, SERPINF1, SERPING1, SETDB1, SF3B5, SFMBT1, SFRP1, SFSWAP, SFTPD, SGF29, SH2B1, SH3BP1, SH3BP2, SH3BP5L, SH3GLB2, SH3PXD2A, SH3YL1, SHARPIN, SHISA7, SHOX2, SHTN1, SIDT2, SIGLEC11, SIGLEC16, SIRT4, SKIC2, SKOR1, SLC12A4, SLC17A9, SLC20A2, SLC22A15, SLC22A4, SLC25A10, SLC25A11, SLC25A12, SLC25A16, SLC26A1, SLC26A6, SLC27A3, SLC28A3, SLC29A3, SLC2A8, SLC31A1, SLC35A4, SLC35C1, SLC35D4, SLC35E2B, SLC35F6, SLC35G5, SLC37A2, SLC38A10, SLC39A10, SLC39A11, SLC39A13, SLC39A6, SLC44A4, SLC45A4, SLC49A3, SLC4A9, SLC5A11, SLC66A2, SLC66A3, SLC68A1, SLC6A13, SLC6A16, SLC71A2, SLC75A1, SLC7A6, SLC8A1, SLC8B1, SLIRP, SLIT1, SLK, SMAP1, SMARCAL1, SMARCB1, SMARCD2, SMARCE1, SMG8, SMIM19, SMIM22, SNAI3, SNAPC5, SNRPC, SNRPF, SNUPN, SNW1, SNX19, SNX32, SNX33, SNX7, SORD, SP1, SP110, SP140, SPART, SPATA20, SPATA2L, SPATA33, SPDYC, SPDYE5, SPEF2, SPEN, SPHK1, SPMIP8, SPNS1, SPNS2, SPRED3, SPRYD4, SPSB2, SPTBN1, SQSTM1, SRD5A3, SRP19, SRP54, SRPK2, SRR, SSH2, SSR3, ST13, ST3GAL4, ST7L, ST8SIA1, STAMBP, STAU1, STIMATE, STK24, STK32C, STK33, STK4, STMN3, STMP1, STOML1, STPG1, STPG4, STRADA, STRIP1, STRN, STX17, STX1B, STX2, STX7, STXBP4, STXBP5, STYXL1, SUCLG1, SUCO, SULT1A1, SULT1A2, SUMO1, SUN1, SUOX, SUPT3H, SYMPK, SYNE1, SYNM, SYNRG, SYPL2, SZT2, TAC3, TACSTD2, TADA3, TAF2, TAF6, TAFA2, TAGLN2, TAMM41, TANK, TAPBP, TARS3, TBC1D12, TBC1D16, TBC1D17, TBC1D22A, TBC1D5, TBKBP1, TBX6, TBXA2R, TCF19, TCF20, TCF25, TCTN2, TDRD9, TDRP, TEAD3, TEF, TEN1, TERF1, TESK2, TET3, TEX10, TEX30, TFDP2, TFPI, THADA, THAP12, THAP3, THBS4, THOC5, TIMMDC1, TIMP2, TIPE3, TIPIN, TLR4, TM2D2, TM4SF19, TM6SF1, TM7SF3, TMA7B, TMC4, TMCO1, TMED1, TMED4, TMED6, TMEM120A, TMEM140, TMEM14B, TMEM14C, TMEM158, TMEM163, TMEM165, TMEM184B, TMEM248, TMEM258, TMEM39B, TMEM43, TMEM53, TMEM60, TMEM63B, TMEM69, TMEM79, TMEM86B, TMEM87B, TMEM91, TMEM97, TMIE, TMOD2, TMTC1, TMX2, TMX3, TNFAIP8, TNFRSF10A, TNFRSF18, TNFRSF4, TNFRSF6B, TNFSF12, TNFSF13, TNIP3, TNK1, TNNT1, TOMM34, TONSL, TOP2B, TOP3B, TOR1B, TP53I3, TPM2, TPP2, TPPP, TPSD1, TRAF3IP2, TRAK1, TRAP1, TRAPPC12, TRDMT1, TREX1, TRIB2, TRIM10, TRIM13, TRIM27, TRIM28, TRIM33, TRIM35, TRIM66, TRIM68, TRIP12, TRMT1L, TRMT61B, TRMU, TRNT1, TRPC4AP, TRPT1, TSHZ2, TSKS, TSPO, TSSK6, TTBK2, TTC12, TTC19, TTC21A, TTC3, TTC34, TTC38, TTC7B, TTC9, TTC9C, TTI2, TTLL4, TTYH2, TUBA1A, TUBB2A, TUBGCP6, TUFM, TXNDC15, TXNL4A, TXNRD2, TXNRD3, TYK2, TYMP, UBA52, UBA7, UBAP1, UBASH3B, UBE2E3, UBE2F, UBE2I, UBE2J1, UBE2L3, UBE2O, UBE2R2, UBE2Z, UBE3B, UBP1, UBQLN1, UBR7, UBXN2A, UBXN7, UFL1, UGT8, UMPS, UNC13D, UNC5B, UNC5CL, UNK, UPB1, UPF3A, UQCC1, UQCRC2, URM1, UROS, USB1, USP15, USP3, USP35, USP37, USP38, USP39, USP44, USP53, USP8, UTP23, UTP25, UTP4, UTRN, VAMP3, VARS2, VAT1, VAV2, VCL, VDAC2, VIL1, VIRMA, VIT, VKORC1, VMA12, VMA22, VPS13C, VPS26A, VPS26C, VPS29, VPS53, VPS9D1, VTA1, WAC, WAPL, WASHC3, WBP1L, WDPCP, WDR18, WDR24, WDR55, WDR6, WDR70, WDR81, WDR83OS, WDR91, WDSUB1, WHR1, WIPF2, WLS, WNT4, WRAP73, WRNIP1, WWP2, XKR8, XRCC3, XRCC6, XXYLT1, YEATS4, YIF1A, YIF1B, YJEFN3, YPEL3, YPEL4, YTHDC2, YWHAB, YWHAZ, YY1, ZBTB12, ZBTB22, ZBTB34, ZBTB4, ZBTB48, ZBTB7A, ZC3H15, ZCCHC17, ZCCHC4, ZDHHC14, ZDHHC18, ZDHHC19, ZDHHC2, ZDHHC4, ZDHHC5, ZDHHC6, ZFP57, ZFP62, ZFP69, ZFP82, ZFYVE1, ZKSCAN3, ZKSCAN4, ZKSCAN5, ZMIZ2, ZNF135, ZNF138, ZNF14, ZNF154, ZNF169, ZNF236, ZNF276, ZNF304, ZNF316, ZNF322, ZNF341, ZNF44, ZNF443, ZNF473, ZNF490, ZNF503, ZNF529, ZNF532, ZNF555, ZNF566, ZNF579, ZNF585B, ZNF592, ZNF600, ZNF608, ZNF664, ZNF668, ZNF680, ZNF696, ZNF7, ZNF765, ZNF778, ZNF780A, ZNF84, ZNF875, ZNF879, ZNFX1, ZNHIT3, ZNHIT6, ZNRF1, ZRANB3, ZSCAN18, ZSCAN26, ZSCAN29, ZSCAN9, ZXDC, ZZEF1
